Paper: PMC6445677
Gene lists read by software from the paper's tables and supplementary files (Rummagene). Names were converted to human gene symbols, whatever the organism studied; row order is not kept.

Column: v1.xml-Table_1-Gene_Symbol
Genes (18): HMGCR, HNRNPC, IFNL3, ITK, POLR2F, PSMA3, PSMB2, PSMB3, PSMB7, PSMD13, PSMD2, RAN, RANBP2, RPL11, RPL12, RPL6, SIN3A, SSRP1
